Source: Rummagene, which extracts columns of genes from supplementary tables. Genes are given as human symbols even where the study used another organism, and not in the table's order.

Genes (75): MGAT3, GPRASP2, RAB27B, GRK3, GPRASP3, CLCN5, ANKRD27, ELL, CES4A, KPNA2, RRP7A, ZNF304, REPS2, SHROOM2, SCARF2, USP27X, C19orf12, NOG, HPS4, L1CAM, CNKSR2, TLE6, YWHAH, CALM3, ZSCAN1, AP1M1, RALBP1, DEF8, RASD2, XIAP, ADISSP, CACNG2, CEP76, SLC5A3, SERPIND1, TENM1, PRNP, SYNGR1, ZSWIM9, TBC1D22A, TMX4, AP2B1, FLRT3, CBARP, FXYD7, MAST3, AFG3L2, PKNOX1, LIPG, CACNG8, ZNF556, PPFIA3, GPATCH1, PRR14L, EEF1A2, MIEF1, P2RX6, KLK10, KRABD4, DDRGK1, SLC25A23, TSPOAP1, TP53RK, CYP2A7, TM6SF2, EPX, ZNF66, NF2, ZBTB45, VSTM2L, GLA, EPN3, WDR4, HS6ST2, PPP1R16B
Column: elife-70779-fig8-data2.xlsx-Raw_enrichment_results-Unnamed_2127
Caption: of the adjusted p-value of each term. See also Figure 8—source data 1 and **Figure 8—source data 2**  Enrichment results of the genes in the consensus module (colored ‘turquoise’)

Genes (72): EPS15L1, ATP1A3, PIK3R2, U2AF1, SEH1L, TAFA5, SACK1D, DNASE1L1, DNAAF9, CLCN5, SLC23A2, PKNOX1, BEX5, ZNF57, EFNA2, CEP76, SLC9A5, RASL10B, RFPL2, REX1BD, SEZ6L, NUDT10, PACSIN2, CRB3, CDC25B, WDR7, TTI1, SLC17A7, SLC7A4, PVALB, PLCB1, ZSCAN18, IGLON5, CABP7, TMEM143, MTMR4, DEPDC5, DMKN, HCCS, TDRD12, MN1, BEX1, MIEF1, ZNF430, CACNA1I, YJEFN3, DGKE, TLE5, VAPA, CACNA1G, NHS, MGAT3, KLHL34, FOXRED2, MBOAT7, DACT3, KCNE2, STMN3, CCNE1, ZNF772, WDR88, PCSK2, CDK16, PI4KA, SNAP29, MYO5B, DCAF12L2, KCNB1, TENM1, ARSG, GPC3, ZCCHC3
Column: elife-70779-fig8-data2.xlsx-Raw_enrichment_results-Unnamed_2128
Caption: of the adjusted p-value of each term. See also Figure 8—source data 1 and **Figure 8—source data 2**  Enrichment results of the genes in the consensus module (colored ‘turquoise’)

Genes (75): TMEM191C, SCAF1, NUDT11, GRIK5, SYN3, TMEM59L, DBNDD1, FAAP24, RAI2, RAB3A, TSHZ3, ZNF549, CA10, LENG9, SLC35E1, CCL3, ZNF329, ST8SIA3, CILP2, UPK1A, PPM1E, TUBB4A, KCTD17, TCEAL1, GNA11, SSTR2, CACNG2, LAMP5, P2RX6, HAS1, ADSL, ZNF77, ASPHD2, GGNBP2, RRP1B, ATP6AP1, DCAF12L2, STRN4, U2AF1, LRP3, ATRN, TMSB15A, AKAP1, SEH1L, OCRL, CDS2, BFSP1, MSL3, SNAP29, MBD1, NAPG, YWHAH, PWWP3A, CACNA1I, NRSN2, PITPNB, AP5S1, SLC32A1, ALG12, LRRC36, PGBDF, MBTPS2, DOP1B, SYNGR4, TTLL1, PTGIS, MIEF1, ZNF41, NUDT10, RNMT, TOP1, CCDC157, HPRT1, ZNF714, DNAJC5
Column: elife-70779-fig8-data2.xlsx-Raw_enrichment_results-Unnamed_2129
Caption: of the adjusted p-value of each term. See also Figure 8—source data 1 and **Figure 8—source data 2**  Enrichment results of the genes in the consensus module (colored ‘turquoise’)

Genes (74): ZNF519, CELF5, PBX4, CACNA1I, ZNF416, ANKEF1, GSPT2, MOV10L1, PROSER3, NLRP2, NEDD4L, CCL3, UTP14A, UBL4A, PDXK, CHGB, RTL8C, GNAL, TRIB3, DCC, NUDT11, SSTR3, GGNBP2, RBBP9, PANK2, RRP1B, ZNF649, PDE4C, MED26, COG1, APC2, ZNF574, TNFSF9, MCAT, ZNF208, SYN1, MN1, ZNF512B, FKRP, DOC2B, HSD11B2, TRIM37, UBE2L3, SMARCA1, CHAF1B, SCML2, ACTR5, GPI, FRMPD4, RNMT, GPRASP1, TLE6, RNF215, WDR88, RAB9B, ADSL, ZNF544, ANKRD27, GRIN2D, LARGE1, PTCHD1, XBP1, TSPOAP1, B4GALT5, RFPL2, PRMT1, KLHL26, P2RX6, PTPRT, ADISSP, DHRS11, PVALB, MCHR1, TOM1L1
Column: elife-70779-fig8-data2.xlsx-Raw_enrichment_results-Unnamed_2130
Caption: of the adjusted p-value of each term. See also Figure 8—source data 1 and **Figure 8—source data 2**  Enrichment results of the genes in the consensus module (colored ‘turquoise’)

Genes (73): PRPS2, MAGED1, PPP1R16B, GPRASP2, ESCO1, ELK1, DEDD2, ZNF14, MPPE1, ARHGAP35, RAB37, PDXK, CSNK2A1, MCOLN1, EPS8L1, GRP, SSBP4, CDKL5, PLK5, CDC25B, PANX2, GATD3, SMIM10L2B, RNF24, MBD2, SIM2, TOM1, ZCCHC18, GGNBP2, MTMR4, SNAP25, OCRL, ARHGAP36, KCNJ14, ADSL, CRTC1, G6PD, ZNF519, LRP3, SLC25A17, CPT1C, TLE5, SLC7A4, MRM1, TDRD12, PITPNB, DHRS11, KCTD17, SEC14L4, YPEL1, TRMT6, PWWP3B, AP1B1, ZNF675, ATP6V0D1, TMEM38A, SRSF6, COX11, NPHS1, SAMD10, SMG8, ELFN2, SYN3, FZR1, ERVK3-1, SEC23B, RPH3AL, PDCD2L, SPATA2, ZIK1, TTLL12, ZNF615, TAB3
Column: elife-70779-fig8-data2.xlsx-Raw_enrichment_results-Unnamed_2131
Caption: of the adjusted p-value of each term. See also Figure 8—source data 1 and **Figure 8—source data 2**  Enrichment results of the genes in the consensus module (colored ‘turquoise’)

Genes (73): REXO1, AIRE, STK26, GPI, BTBD3, SLC24A3, AFG3L2, HLCS, TMEM191C, SACK1D, TCEA2, SMIM10L2A, GATD3, MPPED1, DENND6B, KREMEN1, ZNF526, ZNF682, LANCL3, CTCF, UTP14A, ADRA1D, NEFH, SRXN1, TMPRSS6, GDPD1, ELL, ACACA, ATF5, GPRASP3, ESCO1, CYTH2, TOX2, ZNF726, RAB27B, LRRN4, TRAPPC2, ZNF30, MCHR1, DHRS11, MAGED4B, FAAP24, HOMER3, PPP2R1A, ZNF530, HLF, AP5S1, RNF152, GCAT, BCAS4, ZSCAN22, ST13, RS1, GNA11, NPAS1, FADS6, CAMSAP3, RASD2, ZNF630, RADX, SIN3B, PPP1R12C, SLC35E4, MRM1, WDR7, KIRREL2, LARGE1, MFSD12, LIAT1, DKC1, PPM1E, MAPK1, SLC35D4
Column: elife-70779-fig8-data2.xlsx-Raw_enrichment_results-Unnamed_2132
Caption: of the adjusted p-value of each term. See also Figure 8—source data 1 and **Figure 8—source data 2**  Enrichment results of the genes in the consensus module (colored ‘turquoise’)

Genes (75): MPP1, WDR7, TSPYL2, PIP5K1C, SLC9A6, SULT4A1, ZNF626, FAM156A, GSK3A, CEP76, BMP2, CARMIL2, VPS53, CFAP410, GPATCH1, SLC35D4, KCTD2, TNFRSF11A, KLF16, PANK2, BEX1, GLRA2, BBC3, LRFN3, MAPK8IP2, HS6ST2, SLC25A14, DUSP14, SCRT2, CELF5, RMC1, OSBP2, FITM2, FOXRED2, TRIM37, TADA2A, TOP1, SUGP2, ZNF610, RNF128, TBC1D8B, GALR3, ZNF473, LMTK3, RASL10A, MRM1, NAA20, PRNP, CRTC1, ZNF584, ST8SIA3, NF2, PORCN, TOM1, ELFN2, L3MBTL2, UBE2L3, ADNP, PDCD2L, DYNLT3, CLEC4G, PDHA1, YPEL2, VSTM2B, RANGAP1, TTC3, MMD, SLC25A17, OCEL1, ISM1, ZNF134, SYT5, PPM1F, OPRL1, FXYD7
Column: elife-70779-fig8-data2.xlsx-Raw_enrichment_results-Unnamed_2133
Caption: of the adjusted p-value of each term. See also Figure 8—source data 1 and **Figure 8—source data 2**  Enrichment results of the genes in the consensus module (colored ‘turquoise’)

Genes (75): PTPRT, CFAP61, RNF24, ARMC6, TCEAL1, NDUFAF5, TMX4, PPP6R1, ZNF551, TRPM2, AP1S2, DUSP14, DMKN, ZNF66, MEIS3, ZNF280B, MOCS3, DRG1, SUMO3, ARMC7, ANKRD54, SLC23A2, TEF, PDXP, SEH1L, GEMIN4, GPR173, CDH7, HOMER3, RAB39B, TSPAN7, KCNC3, IQSEC2, PNPLA5, KCTD17, ZNF132, ANKRD29, C19orf12, EBP, CSNK1G2, BABAM1, SMG8, DYRK1A, ST13, DHX40, PRR36, SH3KBP1, SHANK3, PARD6A, FZR1, CABP7, LOC102724200, NOG, ZNF528, PRPS1, RASD2, TTPAL, RMC1, ALKBH6, WDR88, FAM110A, ZNF30, TBC1D3L, AP1B1, SULT2B1, ARHGAP36, ACACA, GPC3, ST8SIA3, NEDD4L, CIC, FHL1, TJP3, YPEL1, RANGAP1
Column: elife-70779-fig8-data2.xlsx-Raw_enrichment_results-Unnamed_2134
Caption: of the adjusted p-value of each term. See also Figure 8—source data 1 and **Figure 8—source data 2**  Enrichment results of the genes in the consensus module (colored ‘turquoise’)

Genes (75): SERINC3, SPHK2, INSM1, CCNE1, PAFAH1B3, TGFBR3L, DGKE, PLCXD1, RNMT, SUMO3, TSC22D3, PNPLA3, EIF4ENIF1, ZC3H7B, PLCB1, CDS2, SLX9, CLTC, NEDD4L, MAPK1, GPR179, GDPD1, LRP3, FGD1, RAB9B, ZNF154, BTBD2, HS6ST2, GNAZ, SLC8A2, FGF13, TBC1D3L, SLC25A42, GLOD4, BRSK1, RBFOX2, UPK1A, SUGP2, RSPO4, GRP, MAP7D2, TBC1D25, KCNG1, ZNF28, THOC5, ADRA1D, ZNF714, CLIP3, HPRT1, CCDC157, EIF3L, MATK, TMLHE, LOC102724594, KRABD4, DMKN, ABHD8, GARIN5A, ZNF324B, KCNJ6, MACROD2, DESI1, TTC39C, MFSD12, GFOD2, SRSF6, TMX3, ELFN2, RSPH14, RBBP7, GCAT, JPT1, ANKRD29, TADA2A, RANGAP1
Column: elife-70779-fig8-data2.xlsx-Raw_enrichment_results-Unnamed_2135
Caption: of the adjusted p-value of each term. See also Figure 8—source data 1 and **Figure 8—source data 2**  Enrichment results of the genes in the consensus module (colored ‘turquoise’)

Genes (74): ADARB1, RNF152, DDA1, PISD, DOK6, EIF3L, REPS2, ACSL4, GRP, AKAP1, NAPB, FOXRED2, PABIR2, ZFR2, THAP11, TRO, AFF2, KPTN, TMEM74B, TTC39C, SNAPC2, SPRY3, ZNF324, TSHZ3, SLC16A8, L3MBTL1, MRM3, YPEL2, PDXP, PRNP, SLX9, PRR19, LAMP5, GNAZ, ZNF519, CABYR, PTRH2, NIPSNAP1, BCR, PIP5K1C, MEI1, ZNF529, ZNF671, ZNF468, PCSK2, CHGB, ASMTL, ZC3H7B, PARVB, IL11, GGA3, DUSP14, RBM11, GPI, BORCS8, UPK1A, ZNF493, TEF, ARMC6, SLC9A7, EIF1AX, DBP, ZCCHC18, AP3D1, WDR13, B3GALT5, ATP9A, PPM1F, GPR179, PROSER3, RNF215, SOCS7, ASPDH, PKIG
Column: elife-70779-fig8-data2.xlsx-Raw_enrichment_results-Unnamed_2136
Caption: of the adjusted p-value of each term. See also Figure 8—source data 1 and **Figure 8—source data 2**  Enrichment results of the genes in the consensus module (colored ‘turquoise’)

Genes (77): CD226, TNFRSF11A, CTXN1, PAK3, DHX40, TMEM145, TJP3, TOX2, TIMM22, ZFP64, GCAT, SNPH, EPOP, UBE2S, MOSPD1, PDCD2L, NPHS1, SLC25A42, ESCO1, RTL9, NHS, RTL8B, EPX, ADARB1, SLC16A8, PCP4, ASMT, TEF, TBC1D3L, USP51, NAPA, LRRC4B, BCR, JSRP1, PCSK1N, GTPBP3, RTL6, ATCAY, SLC23A2, ZFY, PROSER3, ZNF280B, MC4R, RADX, SEC14L4, NCAN, GRB2, NF2, ZNF521, CACNG2, CABYR, PCBP3, MAGEH1, ZBTB45, VPREB3, SREBF2, ZNF208, ZNF587B, ZNF845, SYNDIG1, TRMT6, CNKSR2, PRR14L, NRIP1, CDK16, CA11, KCNK15, SOCS7, IDS, ANKRD27, PAK5, TMEM184B, ZNF382, CA4, DESI1, POLR3F, EDC4
Column: elife-70779-fig8-data2.xlsx-Raw_enrichment_results-Unnamed_2137
Caption: of the adjusted p-value of each term. See also Figure 8—source data 1 and **Figure 8—source data 2**  Enrichment results of the genes in the consensus module (colored ‘turquoise’)

Genes (77): GPR179, ZCCHC3, BMP2, ZSWIM9, CDH7, PVALB, NMRK2, SLC35E4, USP51, GDAP1L1, CLTC, HAPLN4, DDX3Y, RAI2, ZNF181, DESI1, MEI1, ZNF521, ZNF91, RNF152, PRDM15, PIP4K2B, SLC2A11, ELAVL1, HTR2C, TAF4B, TMEM185A, TNFRSF13C, ARSF, ZNF628, RSPH14, MYADM, MATK, CABP7, RTL8C, RTTN, NCAN, APPBP2, DEPDC5, USP25, BAIAP2L2, FKBP1A, RBBP9, PAK3, EVPL, ANKEF1, LINGO3, CDS2, KCNJ4, SYT3, KLHL34, EPOP, RNF128, KIRREL2, FUT1, PHLDB3, CABIN1, COL6A1, NUP50, TSPOAP1, TDRD12, DDX28, ABR, RTL8B, ZSCAN1, USP11, APMAP, SYS1, SLC35D4, ZNF567, ANKRD54, SLC35A2, UBQLN2, CYP24A1, SPATC1L, NPHS1, UNC13A
Column: elife-70779-fig8-data2.xlsx-Raw_enrichment_results-Unnamed_2138
Caption: of the adjusted p-value of each term. See also Figure 8—source data 1 and **Figure 8—source data 2**  Enrichment results of the genes in the consensus module (colored ‘turquoise’)

Genes (76): SNAP25, SEC23B, CRK, TULP2, ENTPD6, CHODL, MEI1, FITM2, RTL8C, RMC1, SMPX, TRPC5, PCNT, NRSN2, LASP1, DOK5, SHANK1, ZNF41, ADAMTS10, UBQLN2, KCTD1, PIP4K2B, SOCS7, ZFR2, SIRPA, UTY, TBC1D8B, PIM2, EIF3L, SEPTIN3, SIRAL2, JOSD1, TMPRSS9, TMEM143, FAAP24, GALR2, ZNF30, BCAS3, HAPLN4, OSBP2, UPB1, GNAZ, TMX4, ZNF675, MAP1S, ZNF575, CCDC157, TAF4B, PTRH2, SREBF2, SPIN3, CBLN2, YWHAH, KCTD17, TNFRSF11A, SMIM10L2B, TMEM184B, CABIN1, IL13RA2, CD99L2, STS, SCML2, CHGB, CCDC106, ZSCAN18, LRFN3, PIGT, TM6SF2, TMX3, TFF3, KIRREL2, PRKCG, ESRP2, EEF2, ZNF829, RNF43
Column: elife-70779-fig8-data2.xlsx-Raw_enrichment_results-Unnamed_2139
Caption: of the adjusted p-value of each term. See also Figure 8—source data 1 and **Figure 8—source data 2**  Enrichment results of the genes in the consensus module (colored ‘turquoise’)

Genes (74): PLCB1, CBLN4, DNAL4, OTUD5, TRMT6, RNF215, TTPAL, TSC22D3, SHROOM2, TRIB3, ANKRD29, ATCAY, FXYD7, SYNGR4, RFPL2, RNF157, TNFRSF13C, GTSE1, ZNF317, JOSD1, TMSB4Y, SPIN2B, SSTR3, KCTD1, KLHL13, LASP1NB, PYGB, WDR88, LASP1, DOK6, ZBTB7A, CDH2, HTR2C, ZNF544, CDKL5, WFDC2, EPOP, XRCC1, DRICH1, GNG7, SGSM1, PRRG3, MTMR4, SLC24A3, SPIN3, SYNE4, ZCCHC2, CA4, SMIM10L2A, ZNF585A, ZNF681, IL17RA, DHDH, KLK5, NETO1, CACNG7, SREBF2, WDR4, ISM1, ADORA2A, NCAM2, METTL2A, YJEFN3, SLC43A2, INSL3, DRG1, LRFN3, PACSIN2, MBTPS2, SLC16A8, EPN1, SYN1, PLA2G15, PDYN
Column: elife-70779-fig8-data2.xlsx-Raw_enrichment_results-Unnamed_2140
Caption: of the adjusted p-value of each term. See also Figure 8—source data 1 and **Figure 8—source data 2**  Enrichment results of the genes in the consensus module (colored ‘turquoise’)

Genes (73): TASP1, RS1, NMRK2, KLK7, PIP4K2B, SLC9A6, MSL3, ZNF726, ZSCAN22, TMEM121B, APP, APPBP2, GRK3, MAST3, SRXN1, LRP3, IRGQ, PLXDC1, SYN3, STK35, DMKN, GRIN2D, EIF4ENIF1, GABRQ, LASP1NB, RTTN, AURKA, ZNF875, SLC7A6, CILP2, SEC14L4, CDH2, NAA20, UPB1, TTC39C, SEPTIN3, ANKRD24, TLK2, B4GALT6, ACSL4, CDH7, ZNF559-ZNF177, WDR44, KCND1, LRRN4, PTCHD1, PPM1E, CERK, PRPSAP1, PEX26, DIRAS1, RILP, PKIG, ZXDB, KLHL13, NPTXR, SPIN2B, VPREB3, ELFN2, TTLL1, ALKBH6, LHB, SYNE4, CACNG8, GINS1, PKNOX1, ACOT8, PLCB4, PTGR3, ZNF630, ZSCAN5B, DNAL4, BAIAP2L2
Column: elife-70779-fig8-data2.xlsx-Raw_enrichment_results-Unnamed_2141
Caption: of the adjusted p-value of each term. See also Figure 8—source data 1 and **Figure 8—source data 2**  Enrichment results of the genes in the consensus module (colored ‘turquoise’)

Genes (73): CRNKL1, TRIM37, VSTM2B, CBX6, CACNB1, PAK3, RPA1, SCRT2, EEF2, ZSCAN5A, SHD, CBLN2, ZNF562, TMC2, FTSJ1, ZNF569, PRMT7, GAREM1, BCAS3, PPEF1, WDR44, EIF2S3, PIK3R2, TCF20, GALR1, ALKBH6, UPK1A, ADAMTS5, KLK10, LARGE1, PBX4, GRIPAP1, PEX26, KCNN4, SLC35E4, ZSWIM3, TAFA5, LIN7B, SEZ6L, KCNK15, NSDHL, ARHGEF9, BMP2, SGSM1, FGF13, TMX3, ZNF584, ANKEF1, UBE2O, B4GALT6, CSTF1, NANP, TMEM184B, THOP1, CABYR, MBOAT7, U2AF1, PISD, ZXDB, PLXDC1, TMEM191B, PDXP, CYTH2, MCAT, NPTXR, CLIP3, FRMPD4, GPI, CYB561, NDUFAF5, CABIN1, ZCCHC12, LASP1
Column: elife-70779-fig8-data2.xlsx-Raw_enrichment_results-Unnamed_2142
Caption: of the adjusted p-value of each term. See also Figure 8—source data 1 and **Figure 8—source data 2**  Enrichment results of the genes in the consensus module (colored ‘turquoise’)

Genes (75): TTLL12, AMER1, KCNG2, PDK3, PDHA1, ARHGEF9, CFAP61, SMG8, LASP1NB, ZNF554, PROSER3, ASPHD2, STAC2, XKR7, MACROD2, RWDD2B, CACNB1, MCF2, FSD1, PLCB1, C19orf12, OSBP2, TOM1, PRR14L, TUBA8, PIN1, ZNF14, ZNF132, PGRMC1, ASXL3, ZNF521, PORCN, CYGB, ZBTB7A, C19orf73, ZNF582, ZNF570, TFE3, VSIG10L, RAB3A, GAREM1, RIMS4, FAM110A, CLIP3, GCAT, SNAP25, PNMA3, PACSIN2, ZNF529, SMPD3, LENG9, ADORA2A, DOK6, CBX7, CTSA, PDCD2L, ALG12, ZNF222, RTN4RL1, TRPC5, CBX6, PRPS2, METTL2A, LDOC1, FAM209B, ACE, RRP7A, NETO1, LMTK3, NOP56, GRK3, ZCCHC12, KCNJ4, DGCR6, RRP1B
Column: elife-70779-fig8-data2.xlsx-Raw_enrichment_results-Unnamed_2143
Caption: of the adjusted p-value of each term. See also Figure 8—source data 1 and **Figure 8—source data 2**  Enrichment results of the genes in the consensus module (colored ‘turquoise’)

Genes (75): MAP7D2, SYNGR1, PPFIA3, KCNH6, SHFL, TLK2, PTPRA, PNMA6A, EBP, GALR3, MOV10L1, CCDC120, ZNF223, HTR2C, ZNF556, INSM1, RASD2, ZNF382, LAMP5, ZNF181, SPHK2, TAF4B, ZNF529, NLRP2, BTBD3, YWHAB, PCSK2, ASXL3, SLITRK4, NKRF, DGCR2, ZFP90, UPB1, PTGR3, MPND, STEEP1, CBX7, PDE4C, SLC66A2, ZNF540, TMEM191B, ZNF93, NOL4, HPS4, CCNE1, KIF3B, ASB12, PLXDC1, ZNF335, TTLL1, YWHAH, RAE1, NPHS1, AP1S2, LANCL3, TIAM1, AMER1, RTTN, GDPD1, RSPO4, SEZ6L, PDXK, INPP5J, JOSD1, DPH1, PNPLA5, ZNF667, FBXL20, LDOC1, STAC2, ZNF324B, PACSIN2, HAS1, MXRA7, CREB3L3
Column: elife-70779-fig8-data2.xlsx-Raw_enrichment_results-Unnamed_2144
Caption: of the adjusted p-value of each term. See also Figure 8—source data 1 and **Figure 8—source data 2**  Enrichment results of the genes in the consensus module (colored ‘turquoise’)

Genes (74): C20orf203, ANGPTL6, NAPB, EIF4ENIF1, AFF2, NEUROD2, JMJD6, PMEPA1, AR, MAGEC3, ZNF649, PNMA6F, NKRF, PAK5, AIRE, SLC17A7, ZNF30, ANKRD24, PANX2, GNRH2, POLR3F, ANKRD54, SGSM2, ZC4H2, DBP, SLC25A17, CYB561, RDH13, ZFP28, ZNF682, CACNB1, ZNF324, HUNK, YPEL2, SEPTIN6, TOMM34, RFPL2, ZNF382, ISM1, MAPRE2, RPS6KA3, RBBP7, HPS4, TMEM74B, DGCR6, SYNGR1, KCTD1, ZNF233, KIRREL2, CCDC47, KLHL13, PNPLA3, XK, MN1, DNAL4, TTLL1, SLC12A5, RBFA, UBXN6, TBC1D25, WDR45, CDH3, TSHZ3, FBXL20, FOXRED2, CLTCL1, SGSM1, ELL, NOL4, MCAT, GALR1, ZNF567, CBLN2, ZNF57
Column: elife-70779-fig8-data2.xlsx-Raw_enrichment_results-Unnamed_2145
Caption: of the adjusted p-value of each term. See also Figure 8—source data 1 and **Figure 8—source data 2**  Enrichment results of the genes in the consensus module (colored ‘turquoise’)

Genes (74): ANKRD27, ICAM5, ZNF77, SLC16A8, FXYD7, ZNF626, GH1, TTLL12, CDH22, LRFN3, ZNF615, SEMA6B, RAB22A, CFAP410, DHX40, MN1, DENND6B, TANGO6, DYNLT3, PITPNB, UPF3B, INO80C, ZBTB45, DNMT3B, PJA1, GRK3, SCAF1, PGAP3, ZNF829, AR, MAGIX, CACNG2, SAMM50, MAPRE2, STAC2, ZFP92, SEPTIN6, ZNF567, DGCR2, NPTXR, SIPA1L3, WDR44, REPS2, SNPH, MIS18A, SLITRK4, CDH2, TMEM185A, REX1BD, SHD, SYNDIG1, CA11, ADNP2, KCNG2, MGAT3, SYN3, NETO1, ZNF470, ACE, ST13, PPP1R12C, ZNF285, SEPTIN5, CNKSR2, ANKEF1, MFSD11, WDR13, NEUROD2, UBOX5, KCNS1, TASP1, MNT, RBBP9, PISD
Column: elife-70779-fig8-data2.xlsx-Raw_enrichment_results-Unnamed_2146
Caption: of the adjusted p-value of each term. See also Figure 8—source data 1 and **Figure 8—source data 2**  Enrichment results of the genes in the consensus module (colored ‘turquoise’)

Genes (75): PPP2R1A, ZCCHC12, PARVB, SLC66A2, RGS9, SEZ6L, AFF2, RNF113A, HSFX1, PAFAH1B1, MGAT5B, TSPAN7, VAPB, FSD1, PCSK1N, TIPE1, PSMD3, TDRD12, NDUFAF5, NECAB3, SUMO3, SCN4A, WFDC2, ZGLP1, FUT1, INO80C, HAS3, BAIAP2L2, PRR14L, SEC23B, ZNF229, SMIM17, C2CD4C, TMEM59L, PRMT1, NHS, ATP2B3, APMAP, PGAP3, FASTKD5, KCNH6, PVALB, MPPED1, LARGE1, XBP1, UPF3B, ZNF829, CBX6, ZCCHC3, URB1, DMKN, KLHL34, ZNF66, PITPNB, GNB1L, TLE6, SNAP25, SYNE4, SLC39A6, TP53RK, DPF1, MIEF1, B4GALT6, FBXL20, PJA1, ZNF585A, SBF1, SYP, FKBP1A, L3MBTL2, NALF2, CLTC, SYT5, CLTCL1, PTGR3
Column: elife-70779-fig8-data2.xlsx-Raw_enrichment_results-Unnamed_2147
Caption: of the adjusted p-value of each term. See also Figure 8—source data 1 and **Figure 8—source data 2**  Enrichment results of the genes in the consensus module (colored ‘turquoise’)

Genes (75): RAP1GAP2, TK1, LRRC37A3, PNCK, CHTF8, TCP10L, CACNG5, RAI2, ZNF610, PSMD3, ALKBH6, SLC35A2, ASPHD2, ISM1, RNF113A, ACOT8, SHC2, PTRH2, CPT1C, ENTPD6, TLE5, SLX9, FDX2, RHOXF1, CBX7, SLC39A6, ZNF569, TULP2, KCTD17, FAAP24, GALR1, ZNF585A, XBP1, RBFA, MACROD2, SULT4A1, DLG3, SIRPA, CACNA1I, TMEM184B, ZNF835, MAP1LC3A, LZTS3, SULF2, SLC24A3, ATP6AP2, KLHL26, CD99L2, MOCOS, MAPK8IP2, PGRMC1, TOM1, SPINT2, DEPDC5, KREMEN1, TINCR, BRSK1, SHISAL1, NRSN2, RANGAP1, CCDC47, IDS, SMPX, RTL10, GNAS, CACNA1F, MSL1, ZNF180, GAREM1, SEPTIN5, MPND, UPK1A, NEUROD2, ZNF430, NALF2
Column: elife-70779-fig8-data2.xlsx-Raw_enrichment_results-Unnamed_2148
Caption: of the adjusted p-value of each term. See also Figure 8—source data 1 and **Figure 8—source data 2**  Enrichment results of the genes in the consensus module (colored ‘turquoise’)

Genes (74): ZNF875, IL11, TMPRSS6, PEG3, PROSER3, RGS9, CRTC1, YWHAH, ADSL, STK35, PVR, TMEM185A, RASD2, UBXN6, KCNJ4, ADNP2, NKRF, CLIP3, ADARB1, MADCAM1, ARVCF, PRRG3, SHANK3, RASL10A, PGS1, PPP1R3F, RAPGEFL1, ASXL3, MN1, TASP1, ZC3H7B, CATSPERG, ZMYM3, DNAAF9, IFNAR1, PDE4A, DLG3, EDN3, GNA11, KCNG2, SAFB, GNB1L, FHOD3, ZNF570, RTL6, KCNB1, MOCOS, PCSK2, ZNF528, SCML2, CA4, PYGB, NAA20, RHOXF1, P2RX5, CASK, PGAP3, GH1, MBTPS2, SYNGR1, MSL1, TMEM255A, ZSWIM3, PIM2, CACNG4, GPATCH1, DHDH, AP2A1, UTP4, TRIB3, PNPLA5, ZNF714, PDZD4, GGT7
Column: elife-70779-fig8-data2.xlsx-Raw_enrichment_results-Unnamed_2149
Caption: of the adjusted p-value of each term. See also Figure 8—source data 1 and **Figure 8—source data 2**  Enrichment results of the genes in the consensus module (colored ‘turquoise’)

Genes (72): ACR, ZNF493, ZNF749, RFPL2, UBE2S, CACNG1, PSMD3, MGAT3, HOMER3, OTUD5, ZNF529, WDR88, USP27X, NIP7, PITPNB, CTSA, CACNG5, TANGO2, GABRQ, FOXRED2, ATRN, ELFN2, GGN, SEPTIN6, LSM14B, ZNF793, SLC66A2, NOP56, ZNF569, CELF4, C2CD4C, FHOD3, CELF5, MMP24OS, RAPGEFL1, NUP50, MAMLD1, TOMM40, AP1B1, KRABD4, RTL10, NANP, PTCHD1, CSNK2A1, APPBP2, CDKN2D, L1CAM, CAMKK1, BFSP1, HCN2, NHSL2, SCN4A, WIPF2, CFAP61, PNPLA3, MCHR1, SLC5A3, NOL4, SEMA6B, PCBP3, PTGIS, C1GALT1C1, KIRREL2, TIMP2, ZNF28, HSD11B1L, CDKL5, LHB, NDUFAF5, JOSD1, TEF, ATF5
Column: elife-70779-fig8-data2.xlsx-Raw_enrichment_results-Unnamed_2150
Caption: of the adjusted p-value of each term. See also Figure 8—source data 1 and **Figure 8—source data 2**  Enrichment results of the genes in the consensus module (colored ‘turquoise’)

Genes (72): LRP3, ARMC6, TIPE1, B4GALT5, LONP1, COL6A1, CD99L2, CLPTM1, ACOT9, ATP2A3, CDC6, POLRMT, WIPF2, SRXN1, CLCN5, RASL10A, MMP24, CELF4, MACROD2, SYT4, RBFA, CANT1, ZNF74, FZR1, TPX2, DNAL4, DNASE1L1, MAPRE2, MIEF1, ZNF772, SIRAL2, SYN3, LRFN3, PTPRA, CARM1, CACNG2, RGS9, XIAP, CACNG4, TMED6, RS1, ZNF208, LIN7B, NSDHL, RTL5, PSMD12, KCND1, SLC25A17, SAMM50, MSL1, SS18L1, SLC9A7, ARVCF, SHC2, ZNF382, ZNF540, ADISSP, ZNF468, RHOXF1, KAT14, ZNF473, ZNF570, RYR1, PLCXD1, INSM1, ZNF628, NEFH, BCAS3, SLC12A5, CSDC2, PDXP, CHAF1B
Column: elife-70779-fig8-data2.xlsx-Raw_enrichment_results-Unnamed_2151
Caption: of the adjusted p-value of each term. See also Figure 8—source data 1 and **Figure 8—source data 2**  Enrichment results of the genes in the consensus module (colored ‘turquoise’)

Genes (72): CDK16, MFSD12, MADCAM1, SYNE4, CACNG5, NPTXR, GCAT, CBX8, HRH3, KCNC3, PDK3, SIM2, PVALB, ZNF845, FLRT3, HNRNPL, CITED1, FTCD, ATP6AP1, PDHA1, C19orf73, NAPB, ASMTL, TERF2, UQCC1, DESI1, PTPRS, SHISAL1, INO80C, CACNA1I, NUDT10, CDH22, ST13, ZNF91, METTL2A, ADNP2, CDC25B, SCRT2, ZNF416, SLC25A42, THOC5, GPI, GTSE1, XKR7, CACNG1, PNMA3, GEMIN7, MLLT1, PABPC1L2B, DCAF12L2, POLR3F, TANGO2, FGF22, YIPF2, ZNF540, ARK2N, UBE2G1, CCDC106, SCARF2, LARGE1, KRT222, GRIPAP1, SPATA2, ZNF567, PRRG3, AVP, AP1B1, RAPGEFL1, TMEM255A, CDC6, NIPSNAP1, KPNA2
Column: elife-70779-fig8-data2.xlsx-Raw_enrichment_results-Unnamed_2152
Caption: of the adjusted p-value of each term. See also Figure 8—source data 1 and **Figure 8—source data 2**  Enrichment results of the genes in the consensus module (colored ‘turquoise’)

Genes (73): SULF2, C2CD4C, SPATC1L, ADSL, C1GALT1C1, SYNDIG1, ZNF829, RASD2, CABLES2, SIPA1L3, CBX4, CBX6, NF2, SLC17A7, RTL6, KLHL22, ASMT, KCTD17, TINCR, SLC39A6, EPN1, TM9SF4, PALM, PDCD2L, RANGAP1, GDI1, AP5S1, HLCS, PPP1R37, SH3KBP1, USP11, ARK2C, SPNS2, MEI1, PABPC1L2A, PNMA6A, ARSG, GALR3, BCAS4, TAB3, NUDT11, UBOX5, ALKBH6, SMARCA1, ZNF681, ZNF675, PCSK2, RTN4R, PSMD12, FAM110A, CACNG4, ZIK1, PIP5K1C, PSPN, RBM12, HCN2, KRT222, KRT23, TFE3, NEFH, CERK, WIPF2, TIMM29, NOB1, RINL, GARIN5A, TLK2, NIPSNAP1, GABRQ, ZNF331, NAP1L2, BORCS8, RBBP9
Column: elife-70779-fig8-data2.xlsx-Raw_enrichment_results-Unnamed_2153
Caption: of the adjusted p-value of each term. See also Figure 8—source data 1 and **Figure 8—source data 2**  Enrichment results of the genes in the consensus module (colored ‘turquoise’)

Genes (74): ZNF74, NKPD1, ADNP, TBC1D22A, GID8, MAP7D2, POLRMT, SLC25A14, SLC25A17, SLC16A2, ST8SIA5, ZNF875, PRKCG, NUP50, VSTM2B, TMPRSS6, HAPLN4, SSTR2, SMARCA4, FBXO27, THOC5, RSPO4, GSPT2, DYRK1A, ZNF681, ZC3H7B, SREBF2, CBX7, PHF20, MOCOS, ASPDH, MYBBP1A, TJP3, MISP, OCRL, ZNF530, KRT23, KIF3B, NF2, SIPA1L3, UBL4A, CABP7, EXOSC6, STS, CLIP3, ZNF181, CDC6, PSMD12, PNMA6F, NSDHL, ANKRD54, LANCL3, XIAP, SHC2, SAFB, CCDC120, PI4KA, SEC23B, SGSH, SYN1, RBFOX2, KRT17, PANK2, SCAF1, FASTKD5, DPF1, SLC25A41, APMAP, ZNF582, KPNA2, KCNB1, BFSP1, PCNT, TANC2
Column: elife-70779-fig8-data2.xlsx-Raw_enrichment_results-Unnamed_2154
Caption: of the adjusted p-value of each term. See also Figure 8—source data 1 and **Figure 8—source data 2**  Enrichment results of the genes in the consensus module (colored ‘turquoise’)

Genes (75): PRMT1, ELK1, ALOX15, TM6SF2, DPF1, SSTR3, RLIM, DLGAP4, CYB561, SNAP29, PNMA3, GTSE1, NAA20, UTP14A, IL17RA, TAFA5, DNMT3B, KRT17, PLPPR3, HAP1, CCDC157, ZNF667, SHROOM2, KAT14, ZNF726, FHOD3, LONP1, EIF1AX, ENTPD6, ST13, BLOC1S3, ZNF30, DKC1, MADCAM1, SPC24, NIPSNAP1, WDR45, IGSF5, SCARF2, ATP2B3, CHRNA4, MOCS3, ZNF529, LZTS3, SPINT2, TEF, SLC25A23, SLC26A11, MAGED1, MATK, SIRAL2, SYNGR1, KPNA2, EIF3L, CACNG7, FOXRED2, LRFN1, TMEM74B, STK26, CABP7, PTGIS, ZNF569, RNF24, XK, FGF22, HDHD2, COG1, LRRC4B, TNFRSF13C, AARS1, ZNF134, ARSG, KRT222, C19orf12, DCAF12L2
Column: elife-70779-fig8-data2.xlsx-Raw_enrichment_results-Unnamed_2155
Caption: of the adjusted p-value of each term. See also Figure 8—source data 1 and **Figure 8—source data 2**  Enrichment results of the genes in the consensus module (colored ‘turquoise’)

Genes (76): ZNF630, ADRA1D, MBOAT7, GTSE1, CATSPERG, TIMM50, PNCK, CPT1C, CABP7, SLC16A8, SSTR2, MGAT3, HAP1, SLC25A14, SYT3, KLHL22, ZNF671, CRB3, RNF215, CTIF, GLTPD2, MAGIX, MLLT1, RAB37, HCN2, PALM, ZFP28, MAGED4B, ELFN2, CERK, KCNQ2, NDRG3, SPINT2, PCP4, ZFR2, MED16, DDRGK1, SMARCA1, ALG12, KRT23, C19orf12, P2RX6, ZDHHC15, HS6ST2, FXYD7, RAB3D, KCNG1, DESI1, DYNLT3, YJEFN3, PYGB, PEX26, L3MBTL2, PVALB, CCNE1, C20orf202, AZU1, ENDOV, PNMA6A, ARSG, ZNF570, CELF4, NEXMIF, POLR3F, NECAB3, B4GALT5, ACE, ZNF382, ST3GAL2, KLHL10, SEPTIN3, HCCS, CFAP61, CNKSR2, MARK4, MPP1
Column: elife-70779-fig8-data2.xlsx-Raw_enrichment_results-Unnamed_2156
Caption: of the adjusted p-value of each term. See also Figure 8—source data 1 and **Figure 8—source data 2**  Enrichment results of the genes in the consensus module (colored ‘turquoise’)

Genes (76): R3HDM4, POLRMT, EEF1A2, KLHL34, FAM156A, DNAAF9, ZDHHC15, DSN1, SSTR2, RNF215, KRT17, ATCAY, FADS6, AP2A1, SNPH, SPATA2, TSHZ3, CCNE1, MSL3, ACLY, SLC25A14, SYT4, MED16, MINK1, NPTX1, ZNF540, GPC3, SHANK1, TUBB4A, DYM, TBC1D22A, GGN, ZNF470, COG1, PI4KA, LENG9, GINS1, MAP1LC3A, SELENOV, MISP, SEC14L4, MIEF1, SLC7A4, BAIAP2L2, RANGAP1, CERK, MOV10L1, PDZD4, TUBA8, PSPN, ZNF567, INSM1, PLPPR2, PNMA6F, CILP2, CACNA1F, KLHL10, ANKRD54, BRCC3, PROSER3, ERCC2, SYTL5, PRNP, IL34, PRDM15, STK26, FTSJ1, KCNH6, ZNF814, MEI1, SLC35E4, MAGEE2, ATP9A, KCTD17, RBBP9, TCF20
Column: elife-70779-fig8-data2.xlsx-Raw_enrichment_results-Unnamed_2157
Caption: of the adjusted p-value of each term. See also Figure 8—source data 1 and **Figure 8—source data 2**  Enrichment results of the genes in the consensus module (colored ‘turquoise’)

Genes (74): ZFP92, TMEM184B, ZFP64, SMIM17, ATRN, ARHGAP36, ZNF829, PPP1R3F, L1CAM, CCDC47, NLRP2, SLC37A1, LIPG, ELAVL3, EID2B, FGF22, HAP1, HS6ST2, ATF5, GGT7, DGCR6, MAGEE1, GPR173, ADSL, SMPX, TMLHE, PORCN, MAGEE2, COG1, SNAP29, PBX4, BLCAP, HPRT1, SREBF2, RAB37, KLK7, NANP, EIF3L, TMEM191C, PLPPR3, RPTOR, NAPB, ANKRD27, STMN3, TSHZ3, NPHS1, TSPAN7, C17orf107, OSBP2, RRP7A, TMPRSS6, NMRK2, SLC23A2, TNFSF9, SPRED3, KCTD2, ARK2N, TAFA5, VAC14, ZC3H7B, ZSCAN1, FRMPD4, FKBP1A, SLC24A3, R3HDM4, SLC35E4, ZNF385C, SEC14L4, SLC25A23, POLR1G, KISS1R, ACLY, BCAS4, PANX2
Column: elife-70779-fig8-data2.xlsx-Raw_enrichment_results-Unnamed_2158
Caption: of the adjusted p-value of each term. See also Figure 8—source data 1 and **Figure 8—source data 2**  Enrichment results of the genes in the consensus module (colored ‘turquoise’)

Genes (75): USP27X, STK26, ACLY, MCOLN1, TEF, ZNF835, SLC16A8, DNAJC5, ATRX, KIRREL2, SSTR3, KCNH4, KISS1R, SPRY3, ARMC7, ZNF585A, MAPK8IP2, ATP2B3, MBTPS2, POLR2E, CDS2, TNFRSF13C, PKNOX1, INPP5J, P2RX6, EEF2, AZU1, DYRK1B, ARK2C, DGCR2, FADS6, TDRD12, CALB2, MRTFA, TTLL1, GH1, ANKRD27, CYP24A1, RAB37, NAA20, SIPA1L3, GSS, RYR1, MYO5B, CRB3, SYNDIG1, KCNJ4, UBE2L3, ZNF385C, NNAT, ATP6AP2, PABIR2, ZSCAN18, PALM, ADISSP, GPC3, SEC14L6, PGK1, DNASE1L1, TSPYL2, EBP, PDYN, ZNF473, TPX2, ADNP, PRPS2, CAMTA2, OSBP2, ZNF653, FOSB, GP6, ZNF14, KLK10, ALG12, BAIAP2
Column: elife-70779-fig8-data2.xlsx-Raw_enrichment_results-Unnamed_2159
Caption: of the adjusted p-value of each term. See also Figure 8—source data 1 and **Figure 8—source data 2**  Enrichment results of the genes in the consensus module (colored ‘turquoise’)

Genes (75): PTCHD1, ZNF875, CSDC2, ZNF544, CASK, ATP6V0A1, JPT1, ZBTB7A, KCNC3, PNCK, SLC35E4, HPRT1, TUBB4A, POLR2E, ZNF93, HS6ST2, PGK1, U2AF1, CLCN5, RPS6KA6, DOK5, LRFN3, SHANK3, ECSIT, HNRNPL, JOSD1, ELFN2, APMAP, CRNKL1, FAAP24, CHGB, KCTD2, FADS6, VSTM2L, MMP24OS, MCAT, IGLON5, SCN4A, MOV10L1, CAMSAP3, KCNG1, ST8SIA5, MCHR1, PVALEF, ATP6AP1, SMIM45, STK35, MISP, PHLPP2, ZFY, CAPN12, RDH13, BAIAP2L2, RTN2, PSMC4, ZNF512B, SLC7A4, ZNF385C, CBARP, FGD1, PEG3, XKR7, DPF1, KCNH4, MOSPD1, TBC1D25, ZFP3, TRAPPC2, CLTCL1, TDRD12, CDC25B, YPEL1, DRG1, MBD1, MED16
Column: elife-70779-fig8-data2.xlsx-Raw_enrichment_results-Unnamed_2160
Caption: of the adjusted p-value of each term. See also Figure 8—source data 1 and **Figure 8—source data 2**  Enrichment results of the genes in the consensus module (colored ‘turquoise’)

Genes (74): TM9SF4, PDXK, DNAL4, DNASE1L1, SPINT2, ZNF569, LRRC37A3, FBXO27, SYT5, EIF2S3, SEPTIN5, SKA1, TMEM184B, KCNH4, HNRNPL, KRABD4, ZNF441, FSCN2, ATP9A, TMEM191C, SYNE4, ZNF821, HAS1, EFNA2, PABIR2, NUP88, ZNF682, NUDT10, QPCTL, CBLN4, COASY, GARIN5A, CLEC4G, ATP6V0A1, CBARP, HDHD2, ZNF304, ENTPD6, ERVK3-1, TNFSF9, KCTD2, OSBP2, MAGED2, TTI1, EIF4ENIF1, PANX2, GDI1, ZNF546, TMC2, AP5S1, SEPTIN3, PDXP, GLRA2, PLCXD1, TTLL12, GGA3, CFAP61, GPATCH1, DCC, GPC3, CREB3L3, ARMC7, DESI1, MAPK1, PLPPR3, APOOL, SAMD10, R3HDM4, UQCC1, TRMT6, SLC25A17, PCSK1N, FAAP24, RTL8B
Column: elife-70779-fig8-data2.xlsx-Raw_enrichment_results-Unnamed_2161
Caption: of the adjusted p-value of each term. See also Figure 8—source data 1 and **Figure 8—source data 2**  Enrichment results of the genes in the consensus module (colored ‘turquoise’)

Paper: PMC9005191 (part 143 of 167)
